Gene lists read by software from the paper's tables and supplementary files (Rummagene). Names were converted to human gene symbols, whatever the organism studied; row order is not kept.

Genes (10): EGFR ERBB2 GNAS IDH2 IL6 KRAS PTEN PTGS2 SLC5A5 TP53
Column: ott-12-5335.nxml--Gene
Caption: and the top 10 genes with the highest relevancy were selected for subsequent analysis (**Table 2**)  Retrieval of CCA-related genes (Top 10)TP53PTGS2EGFRERBB2IL6KRASSLC5A5GNASPTENIDH2

Paper: PMC6620705
